Paper: PMC11046577
Source: Rummagene, which extracts columns of genes from supplementary tables. Genes are given as human symbols even where the study used another organism, and not in the table's order.

Column: pnas.2321898121.sapp.pdf-3-Gene
Genes (25): ADAMTS8, ADAMTSL1, ARID1A, ARID1B, CELSR3, CREBBP, DSCAM, DST, FLII, GCC2, HCFC1, KMT2D, KRAS, NIPBL, OBSCN, PLEKHA7, PPFIA3, PTEN, RB1, SPTBN5, SRCIN1, TP53, TRIOBP, WDFY3, ZC3H4

Column: pnas.2321898121.sapp.pdf-6-Sample_Gene
Genes (6): ARHGEF1, ARHGEF10, ARHGEF16, CHN2, STARD13, TRIO

Column: pnas.2321898121.sd01.xlsx-SNV-Cancer_gene_census_n616_refGene
Genes (446): ABL1, ACKR3, ACSL3, ACSL6, ACVR1, AFF1, AFF3, AFF4, AKAP9, AKT2, ALDH2, ALK, AMER1, APC, APOBEC3B, ARHGAP26, ARHGEF12, ARID1A, ARID1B, ARID2, ARNT, ASXL1, ATIC, ATM, ATP1A1, ATP2B3, ATR, ATRX, AXIN1, AXIN2, BAP1, BCL11A, BCL11B, BCL3, BCL6, BCL9, BCL9L, BCOR, BCORL1, BCR, BIRC3, BLM, BMPR1A, BRAF, BRCA1, BRCA2, BRD3, BRD4, BRIP1, BTK, BUB1B, CACNA1D, CAMTA1, CANT1, CARD11, CARS1, CASP8, CBFA2T3, CBFB, CBL, CBLB, CCND1, CCND2, CCNE1, CD74, CD79B, CDC73, CDH1, CDH11, CDK12, CDK4, CDK6, CDKN2C, CDX2, CEP89, CHD4, CHEK2, CHIC2, CIC, CIITA, CLIP1, CLP1, CLTC, CLTCL1, CNOT3, CNTRL, COL1A1, COL2A1, COX6C, CREB1, CREB3L1, CREB3L2, CREBBP, CRLF2, CRTC1, CRTC3, CSF3R, CTCF, CTNNB1, CUX1, CYLD, DAXX, DCTN1, DDIT3, DDR2, DDX10, DDX3X, DDX5, DDX6, DICER1, DNAJB1, DNMT3A, DROSHA, EBF1, EGFR, ELF4, EML4, EP300, EPAS1, EPS15, ERBB2, ERBB3, ERBB4, ERC1, ERCC2, ERCC3, ERCC4, ERG, ETNK1, ETV1, ETV4, ETV5, ETV6, EXT1, EXT2, EZH2, FAM131B, FANCA, FANCD2, FANCF, FANCG, FAT1, FAT4, FBXO11, FBXW7, FES, FGFR1, FGFR2, FGFR3, FGFR4, FIP1L1, FLCN, FLT3, FLT4, FOXA1, FOXL2, FOXO1, FOXO3, FOXO4, FOXP1, FSTL3, FUBP1, FUS, GAS7, GATA3, GNA11, GNAS, GOPC, GPC3, GPHN, GRIN2A, H3-3B, H3C2, H4C9, HEY1, HIF1A, HIP1, HLA-A, HLF, HNF1A, HOOK3, HOXA11, HOXA9, HOXC11, HOXC13, HOXD11, HRAS, HSP90AA1, HSP90AB1, IDH1, IDH2, IKBKB, IKZF1, IL6ST, IL7R, ITK, JAK1, JAK2, JAK3, JAZF1, KAT6A, KAT6B, KDM5A, KDM5C, KDM6A, KDR, KDSR, KEAP1, KIAA1549, KIF5B, KIT, KLF6, KMT2A, KMT2C, KMT2D, KRAS, LASP1, LCK, LCP1, LIFR, LMNA, LMO1, LMO2, LRIG3, LRP1B, LSM14A, LYL1, LZTR1, MAF, MALT1, MAML2, MAP2K1, MAP2K2, MAP2K4, MAP3K1, MAP3K13, MAX, MDM4, MECOM, MED12, MITF, MLF1, MLH1, MLLT1, MLLT10, MLLT3, MLLT6, MN1, MNX1, MSH2, MSH6, MSN, MTCP1, MTOR, MUTYH, MYB, MYCL, MYCN, MYD88, MYH11, MYH9, MYO5A, NACA, NBN, NCKIPSD, NCOA1, NCOA2, NCOA4, NCOR1, NCOR2, NDRG1, NF1, NF2, NFATC2, NFKB2, NFKBIE, NIN, NONO, NOTCH1, NOTCH2, NPM1, NR4A3, NRG1, NSD1, NTRK1, NTRK3, NUMA1, NUP214, NUP98, NUTM1, OLIG2, OMD, P2RY8, PAFAH1B2, PAX3, PAX7, PAX8, PBRM1, PBX1, PCM1, PDE4DIP, PDGFRA, PDGFRB, PER1, PHF6, PHOX2B, PIK3CA, PIK3R1, PLAG1, PLCG1, PML, PMS1, PMS2, POLE, POU2AF1, POU5F1, PPARG, PPFIBP1, PPM1D, PPP2R1A, PRCC, PRDM1, PRDM16, PREX2, PRF1, PRKACA, PRKAR1A, PTCH1, PTEN, PTPN11, PTPN13, PTPRB, PTPRC, PTPRK, PTPRT, PWWP2A, QKI, RABEP1, RAC1, RAD21, RAD51B, RAF1, RALGDS, RANBP17, RANBP2, RAP1GDS1, RARA, RB1, RBM10, RBM15, RECQL4, REL, RET, RNF213, RNF43, ROS1, RPL10, RPL22, RPL5, RPN1, RUNX1, RUNX1T1, SALL4, SDHA, SET, SETBP1, SETD2, SF3B1, SH2B3, SH3GL1, SLC34A2, SLC45A3, SMAD3, SMAD4, SMARCA4, SMARCB1, SMARCD1, SMO, SND1, SOX2, SPEN, SPOP, SRGAP3, SS18, SS18L1, SSX1, STAG2, STAT3, STAT5B, STAT6, STIL, SUFU, SUZ12, SYK, TAL1, TBL1XR1, TBX3, TCEA1, TCF12, TCF3, TCF7L2, TCL1A, TERT, TET1, TET2, TFE3, TFEB, TFG, TFPT, TFRC, THRAP3, TMEM127, TMPRSS2, TNFRSF17, TOP1, TP53, TP63, TPM4, TPR, TRAF7, TRIM24, TRIM27, TRIM33, TRIP11, TRRAP, TSC1, TSC2, TTL, UBR5, USP6, USP8, VHL, WAS, WIF1, WRN, WWTR1, XPA, XPC, XPO1, ZBTB16, ZCCHC8, ZFHX3, ZNF331, ZNF384, ZNF521, ZRSR2

Column: pnas.2321898121.sd01.xlsx-SNV-TCGA_vogelstein_n190_refGene
Genes (148): ABL1, ACVR1B, AJUBA, ALK, APC, ARHGAP35, ARID1A, ARID1B, ARID2, ARID5B, ASXL1, ATM, ATR, ATRX, AXIN1, AXIN2, BAP1, BCOR, BRAF, BRCA1, BRCA2, CARD11, CASP8, CBFB, CBL, CCND1, CDC73, CDH1, CDK12, CDKN1A, CDKN2C, CHEK2, CIC, CREBBP, CRLF2, CSF1R, CTCF, CTNNB1, CYLD, DAXX, DNMT1, DNMT3A, EGFR, EGR3, ELF3, EP300, EPHB6, EPPK1, ERBB2, ERBB4, ERCC2, EZH2, FBXW7, FGFR2, FGFR3, FLT3, FOXA1, FOXA2, FOXL2, FUBP1, GATA3, GNA11, GNAS, H1-2, H2BC5, H3-5, H3C2, HGF, HNF1A, HRAS, IDH1, IDH2, JAK1, JAK2, JAK3, KDM5C, KDM6A, KEAP1, KIT, KMT2B, KMT2C, KMT2D, KRAS, LIFR, MAP2K1, MAP2K4, MAP3K1, MAPK8IP1, MECOM, MED12, MLH1, MSH2, MSH6, MTOR, MYD88, NAV3, NCOR1, NF1, NF2, NOTCH1, NOTCH2, NPM1, NSD1, PBRM1, PDGFRA, PHF6, PIK3CA, PIK3CG, PIK3R1, POLQ, PPP2R1A, PRDM1, PRX, PTCH1, PTEN, PTPN11, RAD21, RB1, RET, RNF43, RPL22, RPL5, RUNX1, SETBP1, SETD2, SF3B1, SIN3A, SMAD4, SMARCA4, SMARCB1, SMC1A, SMC3, SMO, SOX9, SPOP, STAG2, TAF1, TBL1XR1, TBX3, TET2, TLR4, TP53, TRAF7, TSC1, TSHZ2, TSHZ3, USP9X, VHL
